Gene lists read by software from the paper's tables and supplementary files (Rummagene). Names were converted to human gene symbols, whatever the organism studied; row order is not kept.

Genes (29): EZH2, BCORL1, CBL, TP53, KDM6A, CALR, BCOR, NOTCH1, IDH2, ABL1, GATA2, NRAS, NPM1, DNMT3A, KRAS, KIT, ETV6, TET2, CDKN2A, RAD21, JAK2, WT1, ASXL1, KMT2A, CEBPA, GATA1, RUNX1, PTPN11, ATRX
Column: BLOODA_ADV-2024-014728-mmc1.xlsx-supplement_4_2-Gene_1

Genes (35): WT1, BCORL1, FLT3, DNMT3A, RUNX1, U2AF1, KDM6A, NRAS, PHF6, CBLB, BCOR, IDH2, GATA1, PTPN11, ETV6, BRAF, JAK2, EZH2, STAG2, IDH1, CSF3R, ASXL1, CBL, CEBPA, KIT, TET2, TP53, SMC3, CUX1, GATA2, RAD21, KRAS, CDKN2A, NPM1, NOTCH1
Column: BLOODA_ADV-2024-014728-mmc1.xlsx-supplement_4_2-Gene_2

Genes (24): KIT, NPM1, CSF3R, BCORL1, NRAS, ASXL1, IDH1, RAD21, NOTCH1, EZH2, CEBPA, GATA2, TET2, IDH2, DNMT3A, KMT2A, RUNX1, SMC1A, WT1, CDKN2A, CUX1, ETV6, PHF6, PTPN11
Column: BLOODA_ADV-2024-014728-mmc1.xlsx-supplement_4_2-Gene_3

Genes (19): PDGFRA, BCORL1, WT1, IKZF1, ATRX, ETV6, GATA2, EZH2, TET2, KMT2A, FBXW7, ASXL1, CSF3R, RUNX1, NRAS, CDKN2A, PTPN11, IDH2, DNMT3A
Column: BLOODA_ADV-2024-014728-mmc1.xlsx-supplement_4_2-Gene_4

Genes (14): BCOR, PTEN, CSF3R, GATA2, PHF6, RUNX1, RAD21, WT1, PTPN11, CUX1, KMT2A, ATRX, EZH2, U2AF1
Column: BLOODA_ADV-2024-014728-mmc1.xlsx-supplement_4_2-Gene_5

Genes (7): BCORL1, RUNX1, KDM6A, RAD21, NOTCH1, ZRSR2, TET2
Column: BLOODA_ADV-2024-014728-mmc1.xlsx-supplement_4_2-Gene_6

Genes (45): MPL, RAD21, SMC1A, SMC3, CBL, TP53, PHF6, CALR, NRAS, PDGFRB, KIT, DNMT3A, CDKN2A, IDH2, BRAF, CBLB, KDM6A, FBXW7, GNAS, PTEN, SETD2, BCORL1, ASXL1, TET2, EZH2, NPM1, BCOR, NOTCH1, IDH1, RUNX1, MYD88, WT1, CSF3R, MYC, PML, ATRX, STAG2, CUX1, ETV6, PTPN11, CBLC, ZRSR2, SF3B1, KRAS, ABL1
Column: BLOODA_ADV-2024-014728-mmc2.docx-3-Gene-symbol

Paper: PMC12198595
